Source: Rummagene, which extracts columns of genes from supplementary tables. Genes are given as human symbols even where the study used another organism, and not in the table's order.

Genes (5): TNNI3K, GPRC5B, FANCL, MAP2K5, DNAJC27
Column: main.nxml--Gene_Region
Caption: v4.1 update November 05, 2015, https://pubs.broadinstitute.org/mammals/haploreg/haploreg.php and 4 SNPs to influence gene expression level (**Table 4**)  The cis-eQTL values of the 5 SNPs of the TNNI3K, RBJ, FANCL, MAP2K5, and GPRC5B genes (according to Genotype-Tissue Expression (GTEx) (http://www.gtexportal.org/))LRRIQ3ADCY3TMAP2K5GKNOP1C

Genes (10): EFR3B, KNOP1, CENPO, GPRC5B, SKOR1, DNAJC27, ADCY3, POMC, MAP2K5, TNNI3K
Column: main.nxml--Gene

Genes (5): LRRIQ3, KNOP1, TBXT, MAP2K5, ADCY3
Column: main.nxml--Gene_expression

Paper: PMC6931107
